Paper: PMC8893722
Source: Rummagene, which extracts columns of genes from supplementary tables. Genes are given as human symbols even where the study used another organism, and not in the table's order.

Column: elife-74175.nxml--Protein_A
Caption: with only a few detectable intermolecular crosslinks between RFC subunits (Figure 1—figure supplement 1B; **Table 2**)  List of BS3 crosslinksRFC4RFC5RFC2RFC3RFC1
Genes (5): RFC5, RFC2, RFC4, RFC3, RFC1
